Paper: PMC6723782
Gene lists read by software from the paper's tables and supplementary files (Rummagene). Names were converted to human gene symbols, whatever the organism studied; row order is not kept.

Column: nutrients-11-01732.nxml--Unnamed_0
Caption: 0.070, respectively. Finally, VOO intake downregulated RXRβ expression relative to baseline (p = 0.025) (**Table 2**)  Gene expression changes after olive oil interventionsPost-Intervention ValueABCA1ABCG1CAV1CYP27A1NR1H2 (LXRβ)NR1H3 (LXRα)PPARAPPARDPPARGRXRARXRBSCARB1
Genes (12): ABCA1 ABCG1 CAV1 CYP27A1 NR1H2 NR1H3 PPARA PPARD PPARG RXRA RXRB SCARB1
